Paper: PMC6491938
Source: Rummagene, which extracts columns of genes from supplementary tables. Genes are given as human symbols even where the study used another organism, and not in the table's order.

Column: mmc1.docx-0-ABCBl_MDRl
Caption: Supplementary material
Genes (53): BRIP1, ATIC, CBLB, MAGI1, CDK4, CDK6, ALDH2, BRCA2, BRAF, BUB1B, CDC73, AKT3, ATR, AKT2, CDH1, AKT1, ADH1B, BTK, AFF1, BIRC3, CCND1, CDK12, BLM, AIP, AR, BRCA1, CCNE1, ASXL1, ATM, BARD1, CBL, ARID2, AXIN2, ALK, ATRX, BAP1, AURKA, CDA, ARID5B, BAK1, AXL, APC, CDK8, BRD4, BCL2, CD74, ARAF, BTG2, AFF4, AURKB, CDK10, ATF1, AMER1

Column: mmc1.docx-0-CDKN
Caption: Supplementary material
Genes (37): CREB1, CDKN1B, EPHA3, CSF1R, CTLA4, DDIT3, CTCF, ERBB3, CDKN2B, CLIP1, CTNNB1, DICER1, CHEK2, EGFR, EPAS1, CREBBP, DHFR, ERBB4, EPS15, EP300, DPYD, EPHA2, DDR2, CHD4, EPCAM, CEP57, DAXX, DUSP2, DNMT1, CXCR4, CEBPA, DCTN1, CRKL, CHEK1, CYLD, CLTC, EML4

Column: mmc1.docx-0-ERC1
Caption: Supplementary material
Genes (55): FANCD2, EWSR1, FGFR1, ERCC5, EZH2, HLA-A, EXT2, ETV1, FGFR4, FANCC, CCNF, GNAQ, ERCC4, GSTT1, FGFR2, FGF19, HGF, FANCL, GNA11, FBXW7, ERCC2, FANCA, FLI1, GRM3, FLT4, GOPC, HIP1, HNF1B, FLT3, FEV, FLCN, ESR1, FANCE, GSTP1, GATA4, GATA2, EZR, FH, GATA3, FAT1, EXT1, FANCF, GOLGA5, GSTM1, ETV6, GATA1, FGFR3, ERG, FANCG, ETV4, GNAS, ERCC3, HDAC2, ERCC1, GATA6

Column: mmc1.docx-0-HSD3B1
Caption: Supplementary material
Genes (52): MED12, JAK2, LYN, AFDN, KITLG, MCL1, MLH3, IKBKE, KIT, MET, MLLT10, MSH3, LHCGR, MAP2K4, LZTR1, IL7R, MDM2, KMT2B, IDH2, KLC1, MAX, MSH6, JAK1, MLLT3, CAMKMT, IRF2, IDH1, MGMT, MEN1, MSH2, MITF, MPL, JUN, IKZF1, JAK3, IGF2, IGF1R, MDM4, MLLT1, MLH1, MAP4K3, KTN1, IKZF3, INPP5D, LRIG3, KRAS, MEF2B, MAP3K1, KLLN, KIF5B, INPP4B, MTHFR

Column: mmc1.docx-0-MTOR
Caption: Supplementary material
Genes (52): NBN, POLD1, NRAS, PDGFRA, PALB2, PIK3CA, PAX5, PKD2, PAK3, NFKBIA, NOTCH2, PRF1, PDK1, PBRM1, NSD1, PCDH11Y, PIK3CG, MYC, PRKCI, GRIN2B, ALDH7A1, PDGFRB, NAT1, NPM1, PLK1, MYCL, MYCN, PHOX2B, POLE, NF2, PKHD1, NCOA4, NF1, POT1, PRDM1, PMS1, NKX2-1, PLAG1, NOTCH1, MYD88, PALLD, PIK3R1, POLH, PMS2, PKD1, PRKN, NTRK1, PGR, PARP2, MUTYH, PARP1, PRKACA

Column: mmc1.docx-0-PRSS1
Caption: Supplementary material
Genes (56): RRAD, RAC1, STAT3, SDHA, SBDS, SF3B1, SDHAF2, SRC, RARA, SETBP1, SEPTIN9, SMO, SGK1, SLX4, SDHC, PTK2, SMARCB1, RPTOR, RRM1, STAG2, QKI, STK11, RECQL4, PTPN11, RB1, SOX2, SDHB, SDHD, PTCH1, SMAD3, RNF43, RHOA, RTEL1, SMAD2, RNF146, SHOX, RAF1, PTEN, PTPRD, RAD50, RUNX1, SMAD7, STMN1, SERP2, SMARCA4, SDC4, SPRY4, SRY, SPOP, RICTOR, RAD51D, ROS1, RET, SETD2, RAD51, SMAD4

Column: mmc1.docx-0-STRN
Caption: Supplementary material
Genes (44): TERT, TPM3, TP53, TEK, TNFAIP3, ZNF703, ZNF444, WRN, TUBB3, XRCC1, ZNF2, TMEM127, THADA, VEGFA, WT1, TYMS, XPC, TRIM24, VHL, TSC1, TNFSF11, TET2, TEKT4, SUFU, WAS, TSHR, TPM4, TTF1, TRIM33, TACC1, XPA, THOP1, CCN6, ZNF217, TACC3, TSC2, YAP1, TMPRSS2, TNFRSF14, TGFBR2, TNFRSF19, TRIM27, TFG, TOP1
